Paper: PMC8220227
Source: Rummagene, which extracts columns of genes from supplementary tables. Genes are given as human symbols even where the study used another organism, and not in the table's order.

Column: main.nxml--Gene_name; main.nxml--Gene_symbol; main.nxml--A_Model_Name
Caption: also studied with the sensitivity, specificity, and area under the curve are stated in **table 5**  ROC curve analysis of the individual genes. (A) Breast cancer with and without bone metastasis (B) Lung cancer with and without bone metastasisACTG2CTTNHSP90AA1HSPD1MYH11ILF3MATR3MMP9NKTRPTK2SHC1SPP1TUBGCP6VEGFAYWHAZ
Genes (15): MMP9, TUBGCP6, SPP1, MATR3, VEGFA, YWHAZ, MYH11, NKTR, SHC1, HSPD1, CTTN, ILF3, ACTG2, HSP90AA1, PTK2

Column: main.nxml--Hub-Gene
Genes (12): CTTN, TUBGCP6, VEGFA, PTK2, HSP90AA1, MYH11, ACTG2, MMP9, HSPD1, SHC1, ILF3, YWHAZ
